Paper: PMC8378535
Source: Rummagene, which extracts columns of genes from supplementary tables. Genes are given as human symbols even where the study used another organism, and not in the table's order.

Column: Data_Sheet_1.XLSX-Sheet1-DE_Genes
Caption: control the false discovery rate (Benjamini et al., 2001) and a |log2FC| > 1 (**Supplementary Data 1**)  Click here for additional data file
Genes (1786): FAM131B GPD2 SCN5A FBXW10 GHR PDHA1 SBSPON CKM BTNL9 PLOD2 ANGPTL5 XRCC3 EML3 VGLL3 ARHGEF2 NENF FNIP1 CYP4B1 RELN COLEC12 PHLDB2 TRPC1 PDK1 NBEAL2 SLC12A4 RAB43 BACE2 CLIP4 DHCR24 RASGRP1 ASB14 PLAUR DDN OSBPL5 NIPSNAP1 VXN PLEKHG4 SMCO1 BEAN1 EDN3 ANKRD1 FBN2 NECTIN1 NAA16 MAN1A1 RUBCN UBASH3B LDHA GJA1 LRRC4 TPP2 FKBP11 PGGHG C1orf226 HMGCS2 SPG21 CCN1 RTN4IP1 SLC45A4 MARVELD1 LGR4 ZBTB44 MAP3K5 HAUS7 GPR137B KLHL35 CTTNBP2 MOCS2 IDI1 CAMTA1 NDUFAF5 RPL3L TNFAIP3 CRYZ FNDC1 PTX4 PALMD SYDE2 CDH8 CA12 RNF122 PPP1R3C MAP3K9 ACSS3 ADIPOQ IDH3A ART1 SH3KBP1 MYBPC1 FGF9 COX8A SLC43A2 CACHD1 MYORG UBE2L6 PNPLA7 PLPP3 KLHL24 SLC16A7 CAV3 STK10 GAS7 VEGFD TPM2 NFKBIZ RDH8 FAM171A2 FAM135A TRAK1 PTGFRN TUBB6 SMTNL1 FAM91A1 MCOLN3 MBNL1 LYVE1 SDS ACSF2 FXYD7 KIF11 PPM1H CASQ1 FNDC5 STAT1 EFHC2 PKD2 CRABP2 CCN3 ATP10D GXYLT2 TSPAN7 FN1 AVPI1 CEP15 ARHGEF40 COL12A1 STYX AOX1 SCEL RADIL CPE NOX4 ALDH1A3 FBN3 NIPSNAP2 DGKA ITGA7 STRC PCOLCE2 AKT3 RACGAP1 LIG1 RRAGB DDIT3 HPGD PRDM11 ATP8B2 RND2 SRPX2 SETD7 QRSL1 EEPD1 ATP1A2 HUNK DENND2D RAB42 WASF3 PTGR2 MSN COQ5 STEAP4 CDH6 ANKRD29 PVR CHPF IDO1 MTRES1 ITPRIPL2 PPP1R18 PLCD4 KIAA1614 TINAGL1 MDGA2 PLXNB1 ACOT9 DNHD1 HSD11B2 INKA2 DOCK11 TTC9 TMEM126A MYC RSPO3 CLHC1 DBN1 ZNF629 TP53I11 SH3BP2 COQ9 AGAP2 DCUN1D5 EPB41L2 DNAJB4 PFKP PRIM1 SLC9A5 DPF3 SGCE FSD2 ANGPTL2 SORBS3 HIPK1 FAM180B ACSL1 SMYD2 GCSH SH3PXD2A SLC31A2 FANCM MORN3 TMEM212 PRDM1 STAC EDA PYGB CRYBG3 HOXB5 CCNB1IP1 SH3BGRL3 ARFGEF3 S100A10 GRB14 CMKLR1 ABLIM1 MARCHF3 PRKG1 ADGRB2 CDH19 SERPINB9 CD36 SWSAP1 ANXA4 LIMCH1 SLC35G2 GSTM5 ANGPTL4 MDH1 ADAM2 CISD1 ADCYAP1R1 GNB5 MSR1 SLC16A6 PLBD2 DDO UGT8 PKIB MOCOS ADGRL3 ANXA1 ADCY10 TDP1 JDP2 NRP2 NHSL3 CDKN3 FAM117A LRRC1 IFRD1 SH2D4A NSMF CFL2 AASS TNNC1 TBX2 GPRC5A KIF24 COX7A1 IGSF8 LBP FBXL7 FIBIN PLN CX3CL1 NDUFS1 CCND2 PDE3B ASPA NFATC2 DOK5 OCIAD2 ACYP2 GAPDH SUCLG1 KIAA2012 SLC25A30 KANK1 PPP1R1A GK TRPV2 IFI44 CCDC62 MYBL1 TRIM47 KGD4 F2R CTSO TIMP4 THNSL2 COX4I1 PDE9A SORCS1 SEPTIN10 SDHA RASL11A LONRF3 PPP2R3A MYL4 MPZL1 IDH3B CEMIP2 PAQR9 CD200 THBS3 FAT4 CUEDC1 PLSCR1 CEP85 NEGR1 PYGM CPEB3 PANX1 TUBA8 PARD3B ASAP3 DYNLT1 DCLK1 MGST3 TRO SLC46A2 CYP1A1 S100A6 CITED1 CYP7B1 CIAO2B COL14A1 FAIM NES LAMA4 ZNF704 ADHFE1 DNASE1L1 UCK2 SFRP4 FOXS1 PLK3 DLD ARHGAP42 STEAP3 UQCRQ NOTCH2 CST3 MYL3 LAMB2 FBLN2 NCALD ABCC2 SFXN4 OMA1 PSPH SIGLEC5 PLCG2 TAP1 ZNF770 PLCL2 TGIF1 ZNF385C HEY1 UTS2 MTHFD2 NOS2 SEC31B PDLIM3 MPC2 FAM107A MFSD2B UGDH AREG OIT3 NNT CSRP3 RALGPS2 CD109 KRT80 PLEKHA4 NECAP2 ASB4 SYDE1 UNC5B LDLRAP1 LDLRAD3 NDUFAF6 TMEM86A PTH1R LTBP2 GSTM3 GUF1 LRRC30 CIMIP4 CYBC1 ATP5PB SLC2A12 LBH BACH2 ROR1 STBD1 MYOT TGFBR3 MMP16 CCNB1 RIC8B VPS53 GSTM1 ALDH2 OSBPL1A ADGRF5 KYAT1 PSD4 ZYX SH2D4B MORC4 TLN2 CYP4V2 PDE4A NOVA1 CBFB HSF4 THBS4 MFN2 MTSS2 NOSTRIN MRPL48 LGALS3BP TUBB2A DHTKD1 ANXA5 VAMP5 TMEM170B EPB41L3 BLM TGFBI ZNF862 ANO5 KCNJ3 GBE1 ASPN KIF3A MAP4K4 MLLT6 C1QTNF2 TIMP3 KY SLC25A11 B9D1 ARSI PRDM5 SERPINF1 RASGRP3 HEXIM2 ECHS1 GDPD5 MAMDC2 SMIM33 ITGB1BP2 NDUFV2 ATPAF1 DEGS2 EML2 MFN1 ETS2 CUL9 ENPP6 TAGLN2 ITGA2 SCHIP1 SDR16C5 CYTL1 VPS37B TRDMT1 CHRNB1 LPAR6 SASH1 HLF EIF4A1 CRTAC1 PGM2L1 COL8A2 CRHR2 CFAP126 ATP5IF1 TOB1 GYS1 ETNK2 TSR2 CYBRD1 ITGA11 ZFP36L2 CAMKK1 ISOC2 BTG3 ANKRD37 ABCC4 SEMA5A COL21A1 PADI2 OLR1 FREM1 BDKRB1 RXRG EBF2 KSR1 KIF9 ELOVL6 HLA-DRB1 TCAP FN3K SLC1A6 ETFRF1 ADAMTS2 FSTL1 ELMO3 TNFAIP6 HS3ST5 CD38 NCF2 GSR ADGRG2 ITIH5 MAPRE2 NEK10 SAMD14 ASB2 AIFM3 DPP8 CLIC2 GLIPR2 TP53 MST1R EVA1B CABP1 DYNLRB2 RHOU PDLIM4 RASD1 BMP2K PLAT FKBP9 CYTIP ARPC4 GSPT2 MKI67 PFKFB2 SYT15 ZNF385B ADCY7 FGL2 LPXN ABCC3 KPNA3 DMXL2 FAM76A B4GALT5 NATD1 BLVRA MRPS33 OSTN WDSUB1 XIRP1 KIF20A LDLRAD4 CMKLR2 DNASE1L3 NRAS EML5 CCL2 CLMN PIPOX MMP11 CLIP2 SYT12 FBXO10 UCN3 OSGEPL1 FAM111A CORO2B ACO2 TBC1D2B ROM1 ITGA9 P3H2 CPT1A DTNA CKAP2L TBX1 BTG2 FKBP14 GLB1L GPRC5C SLC38A4 CHD7 MITF PLCL1 NID2 IRS1 TCF15 LAMA2 PKD2L2 ZNF157 UBE2B SLC2A1 ALOX5 ZDHHC2 LRRC75A EYA4 PTCH2 LURAP1L FGF1 CDK14 NKIRAS1 HYAL1 SIAE RIPOR2 CPNE8 EEIG1 FMNL2 CCDC15 SCARA5 UBR3 RNF144A IKZF2 SNX1 TUB NFATC1 PTGER4 TK2 IL10RB FLNA ZNF251 SMCO2 NUDT5 PARP14 SULT1C2 TOP2A GMDS SLC22A3 MARCKS SYTL2 TFPI CXCL11 PHKA2 GDF11 RUNX1 NAGLU ENOSF1 HSD11B1 SLC25A25 PRELP AFF1 PRRG4 CMBL BEND5 ELP6 PLD3 CXCL10 THY1 BCAT2 PXYLP1 TNFRSF1A SLC6A6 CYB5A APOO SLIT2 KCNMB3 H1-3 UBTD1 AK1 SELENBP1 MGAT5 DUSP29 ART3 RAPGEFL1 MMP9 F3 FUNDC2 HACD1 BPGM IL17RE TUBB HJV SRGAP2C RNF157 PFN1 CNOT12 CLCN1 FMN2 NRXN1 CRYBG2 METAP1D ADAMTS5 NME6 KLF15 MC5R HMGB2 TRMT6 CEP164 MYOC MRC1 ARSL ENPP3 APOBEC2 ZG16 PLD2 FGD3 ACADM MIMS1 AKAP12 ATP5F1B AXIN2 DUSP5 MEOX2 MEOX1 MYOM1 MYPOP GNE C1QTNF7 CPQ PCSK6 PDGFC FZD9 RPA3 ALDH4A1 MADD PDGFRB DNAJC21 TYRO3 CADM4 TMEM150A TRPC3 PAIP2B DCN DLGAP1 POLR3H DOP1B HLA-DMA PLEKHH2 CLEC3A ITIH3 CACNA1G RXYLT1 CYGB CS COL8A1 KCNQ5 GMPR PARM1 SNCB SLC9A2 LRRC15 MPP2 VWA3A DYM LIMA1 MMUT ADORA2B SLC67A2 PRKD1 TMOD4 S1PR2 MSH2 BCR LDHB ALAD MYLK4 NCOA7 ADAM8 HDAC10 SLC43A1 MYLK2 DIPK1A FCGRT GALK1 STARD13 GM2A CPSF3 SDK1 JAK2 MYOZ3 EBAG9 HVCN1 MYL9 TMCC3 TFAM FAM149A CLEC1A ROCK2 ZPBP PNO1 LGALS12 SNRPN DHRS7B FGR TNFSF8 MAML2 LRRC3B MAPK6 PRKAG3 MIA2 HCFC1R1 ADCY3 MEDAG ADGRE5 DUSP18 MAPKAPK2 SHMT1 CD9 RELT PPL ASB11 IFNAR2 FEM1C GBP1 KERA WDHD1 FBXW7 CXCR4 DUSP8 ARMC9 PKDCC FGF18 DENND6B USP6NL GCAT MYADM ATP2A2 WNT5B ISG15 ATRNL1 SYNM SAPCD1 CDHR3 ATP5MF SH3GL2 STK17B CHEK2 TBC1D8 LTAP1 MAFB PRSS56 RAD18 MDFI PRICKLE2 NUDT2 CISH EMP1 ACTN4 TK1 PEA15 MKX DRAM1 SYNE1 DNM1 ADAM19 FAM222A PWWP3B CYB561 SSH3 ARL5B MEIS2 CCSER1 GPR37 MTM1 IRAK3 EZR RASSF4 LIMS1 DPYSL2 KLHL13 SYT14 EN1 SHF HAS2 ABCG4 ME3 FGFR1 BTK SDK2 UPP1 SMTN MYOD1 FBXO9 DNAJA4 HIF1A EMP3 STK3 HDAC4 ECRG4 JAZF1 SOX9 TEAD2 WNT16 TBX18 CERS2 TES STK38 PRKAB2 SRL CHI3L1 HLX PLSCR5 COX7B DSG2 MRPL39 CCDC171 TPI1 VIPR2 MYBPH TMT1A THSD1 HOMER1 CAB39L ADORA1 LRRC14B TRMT2B GLI1 CLEC2L TGFB1 ARAP1 ECHDC3 IFT57 SAR1B CHCHD2 TRMT13 HACL2 CFP PTX3 HMGN5 BNIP3L ADTRP PRXL2A CASP3 DYNC2LI1 KLHL21 CSPG4 CHRNA1 AK3 BOD1 SACS SLC16A5 MACROH2A2 HSPA12A DPH3 RNASE4 COL24A1 NEDD4 HS3ST1 ACKR5 FOXE3 SGSM2 FASTKD2 PCYT1B EDA2R TMEM38A RILP THRB PDE4B ALCAM FBLN7 AQP7 CDKL2 KCNIP3 RCAN2 AQP4 CACNA1C XYLB CA3 CEBPG ADAMTSL3 ATP1B4 HPS1 PLD1 BAIAP2L1 NKAIN1 SHFL HLA-DOA KCNJ2 TMEM127 DCUN1D1 MAP3K15 UQCRFS1 PCMTD2 FGF16 HOXC4 RETREG1 DNAI7 UBE3A PLK1 S100A4 NEK8 ACTN2 MROH7 TMEM37 C10orf88 RARRES1 UBE2D1 GRIK5 MT1X PPM1L INSR LIX1L UGCG C1D GADD45A KCNMB1 NPFFR1 SDR39U1 CD274 DYNC1I1 C3orf18 DEPTOR EIF4G3 MYF5 SNX33 PLSCR4 VARS1 TTLL12 STEAP2 LRRC17 ECM1 RNF139 FAP ZFP2 CLDN1 FRMD6 ADAMTS15 ADAMTS20 PEX2 KIAA1755 SPATA20 KLHL33 BMP1 FABP7 RBM3 FBXO48 ARNT2 EXOC6 QPCT MICAL2 ENPP2 PRKACB FHDC1 TMEM205 DNAH5 KLHDC8B DHRS4 CASTOR1 FRMPD1 FAT3 ICA1 PLEKHG3 MYO1D MAVS NEK3 NR4A1 CNN3 SMOC2 CMC4 FNDC7 NME4 MYCL N4BP1 SHLD2 TPD52 BMX IL1R2 HR TMT1B SNCA SUCLG2 PHF11 PLA2G12B FBN1 CLCNKB PLAGL1 ANK1 DBT ESRRB FRMD4B C6orf136 HSPA2 KAT2B RGS3 EXPH5 PARVA FGF7 VASH2 HYI KIF20B ATP5F1A AGTR1 DDR2 ITGB7 LCAT CNKSR1 GUSB P2RY1 RABGGTA MTMR11 SCOC TPM3 TMEM17 CNBD2 GSDMD PTP4A3 CASP7 HLTF FILIP1L SCARB1 PPP3R1 HMCN1 CADM3 SLC7A2 SLC25A29 KPNA5 ASB16 PAK6 ALDH1L1 ESR1 KIAA1958 UBXN2A PPM1K RBM43 RNF207 SLC60A2 MST1 STAT6 EBF1 ECPAS ARHGAP22 LDB3 ADCY2 ETV6 CERKL TUBB4B TTYH2 SERPINI1 SAMD4A RECK MPC1 PRDM8 FRMD3 VANGL1 IGSF3 MTMR7 ZBTB8A CISD3 NFKB2 RPA1 MOGAT1 CCNYL1 TP53I3 NUDT18 MAP3K12 STS PLEKHA6 TPM1 SERPINC1 EGLN3 SIRPD DENND2A CAD STRIP2 CILP ARRB1 EMILIN2 BAIAP2 LACC1 SNX10 PA2G4 GALNT2 HPN SCD5 CAPN5 SUOX PGD NALCN DLAT POSTN SIK2 LRRC52 MPP7 RGS7 BCKDHB MPL RTN4 ALS2CL MUSK IGFBP6 CNST IFT122 ITGA8 ATP5PF PRC1 TRIM38 CA14 SESN2 CFAP53 TPST1 IFNGR2 ZNF503 PTER MYOM2 OASL ELMO1 CCDC3 GALNT12 ALPK2 UCHL1 ANXA8L1 CACNB2 CATSPER4 GCDH TP53I13 SNX7 LPAR1 ASB18 B3GALT2 MAP2K6 CSGALNACT1 FBLN5 ABCB9 AMY1B TMEM143 CSRNP1 ABHD3 RHOBTB3 EDNRA SHC1 AGTPBP1 RFTN2 GNAI1 FITM1 VEZF1 ADAMTS4 S100B PSEN2 ALOXE3 NUMBL SLAMF8 MMRN1 P4HA3 CCDC138 RARG ALDH6A1 SEPTIN9 PPDPFL GDAP1 XDH GLI2 ARPP21 ADM LIAS YWHAZ SQLE VWA7 YWHAH PARP3 COX6A1 COL6A6 IFI44L LITAF FRZB MYOF PCYOX1L PPP3CB ABCA6 CEP112 EMILIN3 METRNL MBLAC2 CLIC1 ENKD1 COX6C AKR7L TMEM35A PYCR1 CHP2 KLHL31 FAR2 PNPT1 CCDC141 ARL5A COL28A1 P2RY14 SLC16A9 CTNNA2 AKAP1 ADGRD1 TSPAN6 SFI1 DNASE2 KLHL23 PLEKHG5 CEBPD ATP10A PTPRJ PPEF1 RPS6KA2 KHK BCL2L13 IGF1R DENND4B ENO3 SMYD4 PROX1 KHDRBS3 ADAMTS8 MCAM TRMT61A ST3GAL5 ABHD2 APH1B NAV1 DNAJC19 NAB2 NHSL1 BST1 PLEKHB1 MCCC2 UBXN11 SLC22A17 PTPRR CDC14B RDH5 ALDOA ARHGAP9 FRRS1 URI1 RNPEP MT-ND1 FICD FMNL3 BCO2 MDGA1 NYAP1 GDPD1 FZD7 BICC1 KCNN3 UVRAG RRM2 DSE DDAH2 AQP8 MANSC4 ALPK3 SULF2 MVP POGLUT3 DHX34 B4GALT6 TULP2 PRKCQ SPOCK3 HIBCH WHRN TIGAR PRCP SSX2IP TPST2 ADAM12 DCHS2 ABCC8 PRODH EVC ROBO1 UQCRC2 CD207 LDAF1 ACE CYP11A1 PDSS2 RHOBTB2 KLHL29 ZNF608 SRD5A1 TMEM35B PCDHB4 CHPF2 GABBR1 CDS2 YIPF7 USP44 ACSL3 ADAMTSL4 EMX2 SULF1 IQGAP2 DIAPH3 LMBR1 LBHD1 RWDD1 MYADML2 LRP1B TGFBR2 SLC27A6 PRSS23 NIBAN1 ATL1 PLXNC1 CTSE SLC27A3 GRIP2 GFOD1 RTP4 C22orf23 NDUFB8 PSMB9 CPXM2 AKNAD1 COPZ2 MRPS18A CSRP2 PODN CCDC122 MTERF2 CHKA KATNIP UGP2 GOLGA6D TNFSF13 MYH9 MZT1 SLC6A9 CYP27A1 DACT1 DMTN PRKAR1A ATP13A3 STMN1 RARB MTUS1 TUSC3 STPG1 CA2 SLC25A13 CENPC IGF2BP2 VAPB NPAS2 GBP5 DEFB1 SPRYD7 COX10 TEAD1 ZNF365 MFAP5 GUCD1 PGRMC1 CAMK2A VDAC1 NCF4 RPRD1A ALDH5A1 SEPTIN11 LYRM7 ZNF396 PCTP NSDHL ACAT1 SGTB MEMO1 ZBTB7C ECM2 RELL2 KIF1B ITGB4 NR4A3 PXMP2 CRISPLD1 CARMIL1 ADAMTS9 SEC24D LTBP4 RRP12 PALD1 MICALL1 SEMA3A CD34 IRF7 OR51E2 MMD FHL1 CYP39A1 DOCK10 CDH23 LGMN SLC66A3 C8orf58 CPM HACD4 SLC8B1 PDLIM5 TCEA3 PLXDC2 FRMPD4 ZBTB18 ELF4 SH3YL1 MAP7D3 EPYC SUCLA2 DEGS1 CNGA2 GGT7 FNIP2 GFOD2 CAMK2G PXDC1 SLC6A2 RPL26L1 ACSM5 ABCD2 PELI2 SLC38A1 CD209 SLC7A8 KNTC1 ATL2 CASP5 RYR2 ITGB3 NR0B2 DOCK8 CRABP1 ANTXR2 ITGAL CHRNG TAGAP TEKT3 USP25 THBS1 PAMR1 C1orf141 CCDC6 SPINT1 ARHGEF3 EPB41L1 EYA2 C11orf96 MFHAS1 DORIP1 PGBD5 CFI RUFY3 FGD1 KCTD1 PPM1M KCNQ4 SPATA6 MATN2 LIF CDON LGALS4 SMO TEAD3 UQCRB CYRIA SIGMAR1 TBX6 ARHGAP28 LAMB1 LXN NRROS PGAM2 NAV2 IL16 ADD3 ACLY NDUFA9 LGALS9 AGBL1 AXL IMPDH1 TMEM245 SNCAIP TCF7L1 CFAP43 FAM114A1 JPH1 CPNE2 PRTFDC1 CHST3 TACC1 ZFAND5 CHST7 ABI3BP ARMCX2 RPL9 PTGER3 ATP6V0B ALAS2 PLEKHA7 TP53INP1 PTPRD SLC29A3 SNAI3 YWHAQ CCDC30 CDK1 INMT TNFRSF1B LRPPRC ST3GAL6 CAMK1D CSAD CD59 CLDN15 RASEF CTNNA1 CNPY3 HCLS1 PCGF5 HOXC6 VIM NDUFS2 SERP1 FBXO32 FHL3 USP24 NDUFB5 MICU3 TNNT2 DMAC2 MYH13 DTX3 DOCK1 ACTG2 HMGA1 GSTK1 HECA BNC2 ESPL1 SAXO4 UBA7 GRIN3A CACNG1 RAMP1 P2RX7 PRX THSD7A PREX1 DYRK3 MGP KLHL38 ATP6V0E1 LMOD2 ATP1A1 SLC4A3 USH2A DNAJC28 SVIL KCNE4 DBNDD2 MACF1 MYO10 AMPH RNF19B FBXL17 FMOD NEDD1 AFG1L IMPDH2 SLC7A6 ADAMTS10 LGI1 AP3M2 TUBA4B SHB PTGIS ACTG1 L1CAM ZNRF1 ERC2 PGPEP1 PKHD1 PLIN2 CALHM2 MAP1B CDKN2B PERM1 DTL DNASE1L2 LOXL2 PJA1 PXDN WFIKKN2 DAAM2 PLA2G4A FH EPDR1 NDRG1 SRGAP1 DUSP10 COX6A2 GFPT2 G0S2 SETD6 ASB15 TLCD4 PPP1R2 PHYHD1 SPMIP7 SPIDR FAT1 DSP NEDD9 LYZ HINT2 KCP CRACDL NOD2 SLC4A7 DACT2 EVC2 MYOG LHFPL6 CHST2 USP28 SOD3 NSUN3 KYAT3 SCRN1 PLS3 TMEM154 WSCD2 CCDC120 CA5B GOT2 PRLR SCUBE1 PDE1A PLPP2 PCCB RRAD EDNRB MMP17 SUSD5 ANGPT2 RBMS2 NID1 CBR3 RTKN MAGI2 HLA-DMB GSN ANTXR1 GLIPR1 ATP8B1 TTC39A PRNP FCHSD1 TRADD TREM2 ASTN2 ATL3 GPR179 PPIF ZDHHC14 TRIM45 OAS2 BTG1 SLC30A7 SEMA3D PID1 SYBU PNPO

Column: Data_Sheet_5.XLSX-Sheet1-Gene
Caption: programs of interest, theRC muscle literature was searched to build a list of essential genes(**Supplementary Data 5**)  Click here for additional data file
Genes (40): IL1R1 MYH1 CSRP3 COL1A1 TNFRSF12A ANKRD2 TGFB1 IGF1 TNFRSF1A MMP9 PCK1 LPL LOX IL10RA TP63 ADIPOQ MYOD1 PPARD TEAD4 MSTN CASP3 LEP TRIM63 FBXO32 PDGFRA MTOR IL6R MYOG FN1 FOXO3 ASB15 COL3A1 TIMP1 CIDEA PPARG MYF5 PPARGC1A TIMP3 PAX7 CEBPA
